Paper: PMC12574529
Source: Rummagene, which extracts columns of genes from supplementary tables. Genes are given as human symbols even where the study used another organism, and not in the table's order.

Column: cc9-7-e1339.nxml-TABLE_1-Annotation
Genes (9): C3 CFI CD59 CR2 CD55 CFHR2 CFHR1 C5AR2 C5AR1

Column: cc9-7-e1339.nxml-TABLE_2-Annotation
Genes (6): CFB C5AR2 C3 CFHR2 C5AR1 CFI
